Paper: PMC11345407
Gene lists read by software from the paper's tables and supplementary files (Rummagene). Names were converted to human gene symbols, whatever the organism studied; row order is not kept.

Column: mmc1.docx-4-gene
Genes (57): ABCB6, ACACA, ACACB, ACLY, ACO1, ACO2, ALDOA, BLVRA, BLVRB, CS, ENO1, ENO2, FASN, FBP1, FECH, FH, FTH1, FTL, G6PC1, G6PD, GBE1, GCLC, GCLM, GLS, GLS2, GLUD1, GLUD2, GPI, GSS, HK1, HK2, HMGCR, HMGCS1, HMOX1, IDH1, IDH2, LDHA, PDHA1, PDHA2, PDHB, PDK1, PGD, PGM1, PKM, SDHA, SDHB, SDHC, SLC16A3, SLC2A1, SLC2A3, SQSTM1, SUCLG1, SUCLG2, TALDO1, TKT, ULK1, ULK2

Column: mmc1.docx-5-gene
Genes (21): ASAH2B, B4GALT6, CERK, CERS1, DEGS1, DEGS2, GALC, GBA1, GBA2, GBA3, KDSR, SGMS1, SGMS2, SGPL1, SMPD1, SPHK1, SPTLC1, SPTLC2, SPTLC3, UGCG, UGT8
